Paper: PMC8112483
Source: Rummagene, which extracts columns of genes from supplementary tables. Genes are given as human symbols even where the study used another organism, and not in the table's order.

Column: ftab026.nxml--Host_protein
Caption: to the host cell nucleus including tandem and ankyrin (Anks) repeat proteins TRP32, TRP120, TRP**4**  Gene regulation of TRP nucleomodulinsSymbolAKT3ATF4BTKCALM2FOSJUNMALAT1MED1MIR142MIR17HGMIR21MIR200CMIR505NRASRPS23TNFAIPACTG1ACTR2ARTNCACNACACNA1GCAPZBCD74DMTNEZRGFRA2KCNA10KCNA2SLC2A1SPTBTIRAPTNFADAM17ADRBK1CARD9CD79ERN1FOXA2GTF2H1IKBKBJak2NOTCH1NPM2LRP5PTK2TLR5TNFRSF14TNFRSF9ZNF670ZNF250ZNF684ZNF282BMP8BCAP1CD20CITED4CLDN19COL9A2CTPS1FOXJ3GUCA2AIRF2BP2KCNQ4LMNAMFSD2AMYCLNFYCPPT1PSMB1RIMS3RLFTRIT1
Genes (31): PRDX3, LGALS1, GNB1, CDK1, KRAS, FBXW7, EEF1A1, ERAL1, ICAM3, STAT6, CAT, PTPN2, PDE1B, CD14, CXCL12, SPTA1, DDX5, TPT1, PPP3R1, KDM6B, MSRB1, ADAM17, CLC, TRIM24, CAP1, IGLL5, STAT5A, TP53I11, HDAC2, GLCCI1, LTO1
